Source: Rummagene, which extracts columns of genes from supplementary tables. Genes are given as human symbols even where the study used another organism, and not in the table's order.

Genes (4): IKBKG, SP1, SP2, SP3
Column: PLD3-5-e00325-s001.docx-0-ID
Caption: mg/ml was mixed and serially diluted in methanol to prepare standard regression equations (Table **S8**)  TableS1‐S8  Click here for additional data file

Paper: PMC8204143
